Paper: PMC5142374
Source: Rummagene, which extracts columns of genes from supplementary tables. Genes are given as human symbols even where the study used another organism, and not in the table's order.

Column: 13024_2016_Article_140.nxml--Gene
Caption: additionally converge on the related autophagy-lysosome system and vesicle trafficking pathways (summarized in Table **1**)  PD-associated genes with a role in endomembrane trafficking. AD autosomal dominant, AR autosomal recessiveParkinPINK1DJ-1Fbxo7α-synucleinLRRK2Vps35ATP13A2DNAJC6SYNJ1GAKRab7L1GBATMEM230
Genes (9): TMEM230 LRRK2 GAK DNAJC6 SYNJ1 GBA1 PINK1 ATP13A2 PARK7
